Source: Rummagene, which extracts columns of genes from supplementary tables. Genes are given as human symbols even where the study used another organism, and not in the table's order.

Genes (20): IL10RA CCL5 ITGAX CCL3 TLR7 ITGAL IRF4 GZMA CXCL10 CD19 CCR7 CCR5 TBX21 IL2RB GZMB CD1C CSF1R MRC1 PTPRC CXCL9
Column: 12967_2023_Article_4787.nxml--MCC
Caption: MCODE plugin was used to recognize key clusters, and a significant module consisting of **1**  The top 20 hub genes analyzed by CytoHubbaPTPRCLCP2SYKCD19IKZF1ITGAXLCKBTKIL10RAGZMBCCR7ITGALZAP70IL2RBTLR7CSF1RCCR5CD3ECCL5CD3D

Genes (20): ZAP70 TLR7 CCR5 SYK IL10RA CD3E PTPRC IKZF1 CD19 IL2RB ITGAL CSF1R BTK FGR LCK LCP2 LILRB2 GZMB ITGAX CCR7
Column: 12967_2023_Article_4787.nxml--MNC; 12967_2023_Article_4787.nxml--Degree

Genes (20): CD3E SYK CCL5 LCP2 GZMB CCR7 ITGAX LCK CSF1R ZAP70 PTPRC CD3D TLR7 CD19 IL10RA CCR5 BTK IL2RB ITGAL IKZF1
Column: 12967_2023_Article_4787.nxml--EPC

Paper: PMC10725609
